Paper: PMC8261829
Gene lists read by software from the paper's tables and supplementary files (Rummagene). Names were converted to human gene symbols, whatever the organism studied; row order is not kept.

Column: main.nxml--Gene_label
Caption: the hippocampus. Results of the variant search in the eQTL database are summarized in **Table 2**  Results of the eQTL calculator analysis on the variants that yielded relevant results in the literature search, downloaded from the GTEx website. P-values indicate whether the variants significantly affect gene expression levels in the hippocampusLTA/TNFαTNFRSF1B/TNFR2MAPTTHBS1LDLRTRPV1PTGS2PTGS2/COX2FPR2
Genes (6): TRPV1, MAPT, PTGS2, LDLR, FPR2, THBS1

Column: mmc1.docx-0-Gene_label
Caption: Multimedia component 1
Genes (10): GJA1, FOXP3, CYP19A1, IDO1, CCL5, CCL11, AHCY, CXCL13, IL4, ADORA2B

Column: mmc1.docx-0-Gene_label_1
Caption: Multimedia component 1
Genes (9): UNC13D, LTA, S100A8, IL10, VNN1, PTGES, TNF, TNFAIP3, THBS1

Column: mmc1.docx-1-Gene_label
Caption: Multimedia component 1
Genes (34): EGFR, ADORA2A, CD200R1L, IL13, FPR2, CX3CL1, IFNGR1, GRN, IL33, AIF1, CD200, APP, CLU, IL1B, CST7, ATM, DAGLA, C5AR1, IL18, AGER, CTSC, C1QA, IFNG, CNTF, BACE2, ADCY1, IGF1, ADCY8, ITGAM, AZU1, IL6, CD200R1, IL4, CCL3

Column: mmc1.docx-1-Gene_label_1
Caption: Multimedia component 1
Genes (34): STAP1, LDLR, SNCA, TRPV1, PSEN1, SPHK1, TLR8, NUPR1, TLR6, TAFA3, MMP9, MMP8, TTBK1, LRP1, MAPT, TLR7, ITGB1, TLR2, TLR3, JUN, LRRK2, TREM2, SMO, ITGB2, TNFRSF1B, JAK2, SYT11, PTPRC, MMP3, TYROBP, TNF, NAMPT, PTGS2, NR1D1

Column: mmc1.docx-2-Gene_label
Caption: Multimedia component 1
Genes (19): AGER, GRN, IFNG, IFNGR1, C1QA, AZU1, C5AR1, EGFR, CNTF, CX3CL1, CCL11, CLU, GJA1, FPR2, ADCY1, APP, ADORA2A, BACE2, CCL3

Column: mmc1.docx-2-Gene_label_1
Caption: Multimedia component 1
Genes (19): JAK2, LTA, LRRK2, TAFA3, MAPT, IL33, TLR2, TNF, IL1B, LRP1, TNFRSF1B, IL6, JUN, PSEN1, LDLR, ITGB1, NR1D1, S100A8, SMO

Column: mmc1.docx-3-Gene_label; mmc1.docx-3-Gene_ID
Caption: Multimedia component 1
Genes (11): CCL11, IL10, CYP19A1, TNFAIP3, LTA, UNC13D, PTGES, IL4, IDO1, THBS1, FOXP3

Column: mmc1.docx-4-Gene_label
Caption: Multimedia component 1
Genes (52): IFNG, TRPV1, CCL3, PSEN1, C5AR1, NUPR1, MMP3, IGF1, PTPRC, LRRK2, IFNGR1, IL1B, ATM, TREM2, TNFRSF1B, IL4, PTGS2, SNCA, ITGB1, ITGAM, TLR2, BACE2, MMP8, JUN, STAP1, SMO, NR1D1, CLU, IL6, LDLR, FPR2, ADCY1, ADCY8, APP, ITGB2, IL13, AIF1, TLR7, IL33, CTSC, TLR6, CD200R1, TLR8, JAK2, TLR3, LRP1, AZU1, EGFR, IL18, GRN, CD200, MAPT

Column: mmc1.docx-4-Gene_ID
Caption: Multimedia component 1
Genes (51): MMP8, ADCY1, IL1B, TRPV1, BACE2, ITGAM, LRP1, STAP1, C5AR1, LRRK2, TLR2, IGF1, IFNGR1, TLR3, NUPR1, TLR8, IL13, PTPRC, TLR7, SMO, EGFR, NR1D1, JUN, IFNG, TLR6, ITGB2, CTSC, CD200R1, IL4, SNCA, AZU1, GRN, ATM, MAPT, TNFRSF1B, JAK2, AIF1, CD200, MMP3, ADCY8, APP, IL6, IL18, LDLR, PSEN1, CLU, IL33, ITGB1, TREM2, FPR2, PTGS2
